Paper: PMC10988771
Gene lists read by software from the paper's tables and supplementary files (Rummagene). Names were converted to human gene symbols, whatever the organism studied; row order is not kept.

Column: mmc1.docx-0-Network
Genes (5): SYNM, SLC40A1, PDLIM5, TNIP1, VTN
